Source: Rummagene, which extracts columns of genes from supplementary tables. Genes are given as human symbols even where the study used another organism, and not in the table's order.

Genes (90): ACE, ASL, ATF6B, ATOX1, ATP6V0C, ATP7A, BCL6, BLOC1S3, CADM1, CAPN2, CAPZB, CDC42EP2, CFP, CGRRF1, CHERP, CITED2, CLIC1, CLN5, CLN6, CMTM3, COTL1, CRYAB, CSF1, DCLRE1B, E2F4, ECE1, EIF4EBP1, EIF4EBP2, EMP3, EPHX1, EZR, FN1, H2AX, HBEGF, HEXA, HIF3A, HPS4, IDUA, IFI30, IL4R, INPPL1, IRAK1, JUN, LATS2, LDLRAP1, LIG1, LILRB3, MAP3K11, MAP3K2, MCL1, MKNK2, MYH9, NONO, OS9, P2RX4, PDGFB, PFN1, PLSCR3, PML, PPARD, PRDX3, PRKCD, PTPN1, RAD18, RELA, RETSAT, SAA2, SCAMP3, SERP1, SH2B2, SH3BGRL3, SKIC2, SLC27A1, SMAD3, SREBF1, SRGN, STAT5B, STAT6, STX4, SUFU, TGFB1, TGM2, TNFRSF1A, TRPV4, TSC1, TSC22D2, TXNDC17, UBE2N, UCP2, VARS1
Column: pbio.1002579.s012.xlsx-GO_summary-Homeostasis
Caption: associated with neurodegeneration, the major GO terms relate to metabolism and regulation of homeostasis (**S2 Table**)  GO enrichment analysis of genes not directly associated with neurodegeneration.In sheet 1 "GO enrichment," the data presented are constructed by inputting microglial genes that are up-regulated in GSS/101LL cerebellum (see S1 Table) into DAVID. The GO terms were then filtered, firstly for statistical significance by omitting all GO terms with a p-value less than 0.03. Next, any GO term with less than a count of ten were omitted from analysis. This resulted in a GO enrichment table of 79 GO terms. A number of common GO terms appeared from the "GO enrichment" sheet, including but not restricted to homeostatic process, immune system process, and metabolic process. However, it was noted that groups of related GO terms (e.g., homeostatic process, cellular homeostasis, chemical homeostasis) shared similar or identical gene lists. Therefore, the genes used to construct each related group of GO terms were plotted into a single gene list, and the replication of genes was then deleted; these data can be viewed in sheet 2 "GO summary." Overall, it was found that almost half of the genes up-regulated in microglia in GSS/101LL cerebellum were related to metabolic process (~31%) or homeostasis (~18%). Please note the following: (i) many of the genes (~22%) that were shown to be up-regulated in microglia in GSS/101LL cerebellum were not assigned to GO terms and therefore are described as "non-attributed genes," and (ii) there are genes that are assigned under multiple and distinct GO terms, and therefore two separate gene lists in "GO summary" may exhibit some overlapping genes.(XLSX)  Click here for additional data file

Genes (18): BLOC1S3, C1QC, CADM1, CD38, CFP, CSK, ICOSLG, IL10RB, IL4R, IRAK1, ITPKB, RELA, SH2B2, SMAD3, STAT5B, STAT6, TGFB1, UBE2N
Column: pbio.1002579.s012.xlsx-GO_summary-Immune_related

Genes (152): ACAA2, ACER3, AFF1, ALDH3B1, ALG12, ATP6V0A2, AXL, B4GALT7, BAZ2A, BLVRB, CBLL1, CBX7, CDC25A, CDC25B, CDC34, CGGBP1, CHKA, CHSY1, COLGALT1, CPSF4, CPT1A, CTSA, CYB5R3, CYBA, CYP27A1, DAGLB, DCAKD, DCUN1D2, DHRS11, DHRS3, DNAJC18, EHMT2, ELL, ELOA, ERF, ETV6, FLII, FOXJ2, FOXRED2, FUCA1, FURIN, GALNT1, GAN, GLB1, GMPPB, GNPDA1, GNPNAT1, GSPT1, GSTO1, GTF2F1, GTF3C6, HDGF, HIP1, HIVEP3, HMBS, HMGA1, HS6ST1, HSD3B7, INPPL1, IRF5, ISYNA1, KLF3, KLHL36, LIG1, LRP10, LYSMD3, MAP4K2, MBD1, MCFD2, MDM2, MED6, MERTK, METTL4, MGAT2, MGAT4B, MIER3, MOCS1, MSRB1, MTMR12, MYH9, MYO1E, NAAA, NAGLU, NCSTN, NEK6, NFIC, NR1H2, NTAQ1, OCRL, PCYOX1, PDGFB, PELP1, PGLS, PHB2, PHF12, PHYHD1, PIAS4, PIGB, PIK3C2A, PIM1, PLA2G15, PLCB3, PLD4, PLOD1, PNPLA2, POFUT2, POLD4, POU6F1, PPOX, PPP1R10, PRDX3, PRIM1, PRKAA1, PRKCD, PRKX, PSMA1, PSMB2, PTP4A2, PTPN23, PTPRE, QPCTL, QTRT1, RAD18, RENBP, RFC4, RNF144B, RPS6KB2, RSL1D1, SAFB2, SCPEP1, SGSH, SHMT2, SIK1, SMPD4, SNRPB2, SPEG, SREBF1, SRGN, STK10, STK40, SUZ12, TAF1D, TAOK3, TFIP11, TRIM65, TTLL3, UTP6, VPS36, YBX3, ZDHHC7, ZFPM1, ZXDA
Column: pbio.1002579.s012.xlsx-GO_summary-Metabolic

Genes (54): AAAS, ABCA3, ABCD4, ANXA6, AP1G2, AP5M1, ARAP1, ARF4, ARF6, CD2AP, CHIC2, CLCN7, COPZ1, CTNS, DBI, DOCK1, FXYD5, GAB2, GATA2, GGA1, GOLT1B, HGS, KCTD12, MYL6B, NECAP2, PVR, RAB3D, RIN2, SCAMP4, SH3GL1, SLC12A4, SLC13A3, SLC30A6, SLC35C1, SLC39A1, SLC43A2, SLC46A3, SLC7A1, SLC7A8, SNAP29, SNX12, SYNE1, SYNGR2, TCN2, TIMM44, TIMM9, TMEM38B, TNS1, TPCN1, TRIP10, TST, VPS37C, YIPF5, ZFPL1
Column: pbio.1002579.s012.xlsx-GO_summary-Protein_transport_localisation

Genes (29): ARAP1, ARF4, ARF6, ARHGEF1, ARHGEF10L, COG2, CSF1R, CYTH3, CYTH4, DDIT4, DGKQ, F11R, IQGAP2, NF2, RAB3D, RALB, RALGDS, RAPGEF1, RASSF5, RGL2, RHOC, SOS1, SPRED2, SPRY4, STAC2, TBC1D13, TBC1D2B, TIFA, TWF2
Column: pbio.1002579.s012.xlsx-GO_summary-Signal_transduction

Genes (30): AJAP1, ARPC4, ASL, ATPAF2, CASP8AP2, CCND2, CCND3, CLCN7, DAP, DDIT4, EMILIN2, ITGA5, LAMC3, LFNG, NCAPD2, NF2, NOC3L, NUMB, PLXNB2, PMF1, PPAN, RCC2, SASS6, SESN2, SPAG5, SYMPK, TMBIM6, TNFRSF18, TPCN1, UBE2Z
Column: pbio.1002579.s012.xlsx-GO_summary-Cell_Cycle

Genes (84): ANKHD1, APOBEC1, ARID5B, BHLHE40, BHLHE41, BTG2, CBFB, CCDC59, CEBPA, CENPB, CFH, CIAO1, CIC, CLN3, CREG1, CUX1, DCP1A, DR1, E2F3, EID1, EIF2AK4, ELF2, ELK3, ETV5, FLNA, FXR1, FZD1, GTF2E2, GTF2H2, HNRNPLL, HOXB4, HSF2, ID2, IFNAR2, IGF1, ING5, IRF2BP2, IRF8, ITGB2, KLF6, KMT2B, LIMD1, LRCH4, LYL1, MAFB, MAML3, MECP2, MED27, MLX, MMS19, MNT, MORC3, MYBBP1A, MYC, MYNN, NAB2, NFKB2, NFYA, NKAP, NR4A1, PBX2, POU5F2, PYM1, RARA, RBL2, RCOR1, REL, RHOA, SBNO2, SP3, STAT3, SUV39H1, TBL1XR1, TBPL1, TLE3, TOB2, TP53, TRIM33, TXNIP, UIMC1, ZFP36, ZMIZ1, ZNF260, ZNFX1
Column: pbio.1002579.s013.xlsx-GO_summary-Transcription_translation
Caption: to activation of the innate immune response, complement activation, and antigen processing and presentation (**S3 Table**)  GO enrichment analysis of genes directly associated with neurodegeneration.In sheet 1 "GO enrichment," the data presented are constructed by inputting microglial genes that are up-regulated in GSS/101LL brain stem and thalamus but that are not up-regulated in GSS/101LL cerebellum (see S1 Table) into DAVID. The GO terms were then filtered, firstly for statistical significance by omitting all GO terms with a p-value less than 0.03. Next, any GO term with less than a count of ten were omitted from analysis. This resulted in a GO enrichment table of 155 GO terms. A number of common GO terms appeared from the "GO enrichment" sheet, including but not restricted to immune system process, cell activation, cell proliferation, and metabolic process. However, it was noted that groups of related GO terms (e.g., immune system process, immune response, positive regulation of immune response) shared similar or identical gene lists. Therefore, the genes used to construct each related group of GO terms were plotted into a single gene list, and the replication of genes was then deleted; these data can be viewed in sheet 2 "GO summary." Overall, it was found that almost half of the genes up-regulated in microglia that are associated with neurodegeneration were related to metabolic process (~26%) or immune activation (~21%). Please note the following: (i) many of the genes (~19%) that were shown to be up-regulated were not assigned to GO terms and therefore are described as "non-attributed genes" and (ii) there are genes that are assigned under multiple and distinct GO terms, and therefore two separate gene lists in "GO summary" may exhibit some overlapping genes.(XLSX)  Click here for additional data file

Genes (49): ADAM17, ADAP2, ADCY6, ARHGEF10, ARHGEF6, BCL10, BCL3, CALCRL, CCND1, CD24, DOCK2, DYRK2, FLNA, GADD45B, GMIP, GNA13, GPX1, INPP5D, IQGAP1, JAG1, LATS1, LYN, MECP2, MYO9B, P2RY12, PAG1, PLCB2, PLEK, PTPN6, PTPRC, RAB8B, RAC2, RAP2C, RHOA, RPS6KA3, RRAS, RSU1, S1PR3, SH2B3, SLC11A1, SOCS4, STAT3, TAX1BP3, TP53, TWSG1, UBE2N, UIMC1, WASF2, WSB1
Column: pbio.1002579.s013.xlsx-GO_summary-Signal_transduction

Genes (22): ABCA1, BAK1, BAX, CAV2, CD24, CLCN5, CLEC7A, CLN3, COLEC12, DOCK2, EHD1, FCER1G, FCGR1A, IRF8, LMNA, LPCAT2, LRP5, MSR1, PLD2, SLC11A1, TP53, WASF2
Column: pbio.1002579.s013.xlsx-GO_summary-Endocytosis

Genes (32): ADAM17, BAK1, BAX, BCL10, BCL3, BTG2, CASP8, CD24, CDKN1A, CLN3, DYRK2, FCER1G, FCGR1A, GAL, GPX1, HSPA1B, IGF1, IGFBP3, INPP5D, MECP2, MNT, MYC, NR4A1, PSMG2, PTPN6, PTPRC, RHOA, SHISA5, SPP1, TGFBR1, TIMP1, TP53
Column: pbio.1002579.s013.xlsx-GO_summary-Apoptosis

Genes (23): ARID5B, C3AR1, CCL3, CD24, CSF3R, CXCL16, CXCR4, DOCK2, FCER1G, FLT1, GPX1, ITGAM, ITGB1, ITGB2, LRP5, NRP1, RAC2, SELPLG, SEMA3C, SGPL1, TGFBR1, TOP2B, WASF2
Column: pbio.1002579.s013.xlsx-GO_summary-Cell_migration

Genes (30): APOBEC1, BAX, CALCRL, CAV2, CD24, CDKN1A, CEBPA, E2F3, GAL, GRN, IGF1, IGFBP3, IL6ST, INPP5D, ITGB1, LYN, MECP2, MORC3, MYC, PTGS1, PTPN6, PTPRC, RAC2, RARA, SAT1, SKAP2, TAX1BP3, TGFBR3, TP53, ZMIZ1
Column: pbio.1002579.s013.xlsx-GO_summary-Cell_proliferation

Genes (143): ADAM17, ANXA5, ANXA7, APOBEC1, APRT, ASAH1, B2M, BAK1, BAX, BCL10, BCL3, BHLHE40, BTG2, C1QB, C1QBP, C3AR1, C4B, CASP8, CBFB, CCL3, CCND1, CD180, CD24, CD33, CD37, CD84, CDKN1A, CEBPA, CFH, CLEC7A, CLN3, COLEC12, COTL1, CP, CSF3R, CTNS, CTSB, CTSC, CTSD, CTSH, CTSL, CTSS, CTSZ, CXCL16, CXCR4, CYBRD1, DNAJC3, DOCK2, DYRK2, EDEM1, EFEMP2, EIF2AK4, ELK3, FBXO6, FCER1G, FCGR1A, FCGRT, FYB1, GAL, GNA13, GPX1, GTF2H2, HEXB, HNRNPLL, HOXB4, HS1BP3, HSF2, HSPA1B, ICAM1, ID2, IFNAR1, IL1R1, IL6R, INPP5D, IRF8, ITGA5, ITGAM, ITGAX, ITGB2, JAG1, KLF6, LAG3, LATS1, LCN2, LCP2, LILRB4, LIPA, LY86, LY96, LYN, MAN2B1, MECP2, MMS19, MTPN, MYC, MYO1F, NFKB2, NKAP, P2RY12, PAG1, PAPSS2, PGM3, PLEK, POLR3C, POMP, PRG4, PROS1, PSME1, PTGS1, PTPN2, PTPN6, PTPRC, RAC2, RELT, S1PR3, SBNO2, SCNN1A, SELPLG, SGPL1, SH2B3, SKAP2, SLC11A1, SLC71A2, SLC7A2, SMC6, SP3, STAT3, TGFBR1, TGFBR3, TIMP1, TLR3, TLR7, TNFSF9, TOB2, TP53, TWSG1, TXNIP, UBE2N, UIMC1, UNC93B1, WAPL, XDH, ZFP36
Column: pbio.1002579.s013.xlsx-GO_summary-Immune_related

Genes (8): B2M, FCER1G, FCGR1A, FCGRT, ICAM1, PSME1, SLC11A1, UNC93B1
Column: pbio.1002579.s013.xlsx-GO_summary-Antigen_processing_and_presentation

Genes (193): ABCA1, ABL2, ACADL, ACSM5, ACVR1B, ADCY6, AGPAT2, AHCY, ALOX5AP, AMPD3, ANPEP, APEH, APOBEC1, APOC1, APRT, ARID5B, ARSB, ASAH1, B4GALT2, BAX, BGN, BHLHE40, BHLHE41, BTG2, C1GALT1, C1QB, C4B, CBL, CCND1, CDC14A, CEBPA, CFH, CH25H, CIAO1, CIC, CLN3, CNDP2, CRLS1, CUX1, CYBB, CYBRD1, CYP20A1, CYP51A1, DCK, DCP1A, DEGS1, DHRS1, DNPEP, DR1, DUSP6, DYRK2, ECHS1, EDEM1, EID1, EIF2AK4, ELF2, ETF1, FBXO6, FLNA, FLT1, GALC, GALNS, GALNT10, GALNT2, GGH, GNS, GPX1, GSR, GTF2E2, GTF2H2, GUSB, HECTD2, HEXB, HNRNPLL, HOXB4, HSF2, HSPA1B, HYAL1, IGF1, IMP4, ING5, IRF8, ISYNA1, KLF6, KLHL9, KMT2B, LATS1, LIMD1, LIPA, LONRF3, LOXL3, LPCAT2, LPL, LTA4H, LYL1, LYN, MAFB, MAN1B1, MAN1C1, MAN2B1, MAN2B2, MECP2, MED27, MLX, MMS19, MNT, MORC3, MTM1, MTMR1, MTPN, MYBBP1A, MYC, MYLIP, MYNN, NAB2, NAMPT, NDST2, NFKB2, NFYA, NLN, NQO2, NR4A1, P4HB, PAICS, PANK3, PAPSS2, PARP3, PARP4, PBX2, PDPN, PGD, PGM2, PGM3, PLD2, POLR3C, POMT1, POR, POU5F2, PRCP, PRPF40A, PSMB10, PTBP3, PTGS1, PTPN6, PYM1, QPCT, RARA, RBL2, RCOR1, REL, RNF167, RPL38, RPL5, RPL7, RPL7L1, RPS27L, RPS6KA3, SAT1, SBNO2, SETDB1, SGPL1, SLC11A1, SLC22A4, SMC6, SOAT1, SOCS4, SP3, SPCS2, SPCS3, SPTLC1, SUMO3, SUV39H1, TBL1XR1, TBPL1, TCIRG1, TENT2, TGFBR1, TGFBR3, TGM1, TLE3, TOP2B, TRIB1, TRIM33, TRMT2A, TXNIP, UBC, UIMC1, USP12, USP50, WSB1, XDH, ZFP36, ZMIZ1
Column: pbio.1002579.s013.xlsx-GO_summary-Metabolic

Paper: PMC5120774
